Source: Rummagene, which extracts columns of genes from supplementary tables. Genes are given as human symbols even where the study used another organism, and not in the table's order.

Genes (54): CAPZA1 SERPINB10 PFKL HP PARK7 BPGM FGB AKR7A2 SPR TPI1 VCL GPI HPX PPP2CB SNCA MDH1 VTN ITIH2 C3 THBS1 ALB PTGR3 APEH TF SLC4A1 NUDT5 AKR1A1 GSTP1 RBP4 PSMB2 FN3KRP GPX1 YWHAE ACP1 PRPS1 GCLC MRI1 TKT YWHAB CA2 LGALS1 ITIH4 CAT APOA4 GSTO1 NSFL1C PRDX2 BSG PSMB5 CRYZ ALDH1A1 CA1 TTR SERPINC1
Column: 13071_2015_1148_MOESM3_ESM.xlsx-S-1_fraction_from_fed_ticks-Unnamed_4

Genes (44): ACP1 RNF123 CAT PSMD12 C3 SLC4A1 PSMD3 HRG PPP2R1A NAPA BLVRB CA1 FGB STOM PSMD11 COPS8 APOA4 LGALS3BP PDCD6IP CA2 KPNB1 ITIH4 PPP2CA PGK2 AK1 ABCC4 TKT PRDX2 YWHAE ITGA2B SERPINB10 ALB CPNE3 APOH PSMD5 SLC16A1 RAB21 ACLY VTN TFRC SPR APOD RHAG CCT6A
Column: 13071_2015_1148_MOESM3_ESM.xlsx-P-1_fraction_from_fed_ticks-Unnamed_4

Paper: PMC4603979
